Paper: PMC13700787
Gene lists read by software from the paper's tables and supplementary files (Rummagene). Names were converted to human gene symbols, whatever the organism studied; row order is not kept.

Column: v1.xml-Table_1-Gene
Genes (11): ABCG2 CAPN1 CAST CSN2 CSN3 DGAT1 GH1 GHR LEP MSTN PAEP
